Paper: PMC9780680
Source: Rummagene, which extracts columns of genes from supplementary tables. Genes are given as human symbols even where the study used another organism, and not in the table's order.

Column: Table2.XLSX-S2_iHS_LA-Unnamed_10
Caption: Click here for additional data file
Genes (88): ABLIM3, ACO2, ADAMTS12, AFAP1L1, AMD1, ATP5IF1, BCAS3, C9, CAMP, CCDC85A, CCHCR1, CDK19, CHADL, CKAP4, CMSS1, COL8A1, CSDC2, CYP19A1, DAB2, DESI1, DNAJC8, DPYSL3, EP300, EYA3, FILIP1L, FYN, GABRG1, GIMAP4, GIMAP5, GIMAP7, GLDN, GPX5, GRPEL2, GYPA, GYPB, IL17B, IRS1, KRT33A, KRT33B, KRT34, KRTAP9-1, L3MBTL2, MED18, NEIL3, NEK6, NME6, OR52B4, OR9K2, PCYOX1L, PHACTR4, PHF5A, PLXNB1, PMM1, POLR3B, POLR3H, POU5F1, PPM1D, PPM1H, PRKACB, PSMB7, PTAFR, RANGAP1, RCC1, RPA2, RPF2, SAMD13, SEMA3E, SESN2, SH3BGRL2, SMPDL3B, SPOCK1, STK32A, SUCLG2, TARS1, TCF19, TCP11L2, TEF, THEMIS2, TOB2, TRIM34, TRIM5, TRIM6, TTLL7, VEGFC, WDR26, XKR8, ZC3H7B, ZSCAN23

Column: Table4.XLSX-Table_S4_PBS_coding_gene-Unnamed_3
Caption: Click here for additional data file
Genes (23): ADH5, ARNT, BUB1, CACNG2, CBFA2T3, CLCA1, CLCA2, CLCA4, CMTM5, CRY2, GABRB2, GUCY1A2, IL25, ITPR2, KCNJ8, KCNQ3, MAPK8IP1, MCM5, METAP1, MYH6, MYH7, MYO10, SLC26A2

Column: Table1.XLSX-S1_iHS_HA-Unnamed_8
Caption: Click here for additional data file
Genes (163): ABCB10, ABCC9, ACTA1, ADAMTS12, ADH4, ADH5, AFF1, ALS2, ANKEF1, ANXA9, ARHGEF38, ARHGEF4, ARNT, ATP6V0A1, AXDND1, B3GLCT, BBS7, CALN1, CAST, CATSPERT, CCDC3, CCHCR1, CCR10, CDS2, CEP120, CERS2, CFI, CHADL, CLCA1, CLCA2, CLCA4, CNTNAP1, COASY, COG1, COL14A1, CTXN3, DCC, DLG5, DNAI3, DUSP10, EMB, ENDOD1, ENPP1, ENPP3, EP300, ERAP1, ERGIC2, EVC2, FRYL, FUT4, GALNT13, GALNT17, GAR1, GBP2, GBP4, GDA, GIMAP4, GIMAP5, GIMAP7, GRM1, GSN, GUCY1A2, GYPB, HSD17B1, IL18R1, IL18RAP, IL33R, ITPR2, KCNJ8, KLHL8, KLRF1, KRTAP9-1, L3MBTL2, LCE1B, LRIT3, LRR1, MAFB, MAGI3, MED23, METAP1, MINDY1, MLX, MPP4, MRPL13, MRPL48, MTBP, MYCT1, MYO10, NAGLU, NKAIN3, NOX4, NOX5, NPHS2, NUP133, ODF2L, OGDHL, OR2AG1, OR2AG2, OR52B4, OR6C2, OR6C68, OR6C76, OVCH1, PARG, PCNA, PIGN, PIWIL4, PLEKHH3, PON1, POU5F1, PPA2, PPP1R9A, PRKACB, PRRC1, PRUNE1, PSMC3IP, RAB6A, RANGAP1, RASAL2, RBBP8, RETREG3, RFX3, RFX4, RIC8B, RPS29, RRH, SESN3, SETDB1, SIL1, SLC16A7, SLC23A2, SLC39A11, SLC5A9, SLC9A4, SMCP, SOAT1, SPESP1, SSTR2, STOM, SUCLG2, SYDE2, TARS1, TBL1XR1, TCF19, TDRD5, TEX35, TMEM230, TMEM237, TMTC1, TRIM34, TRIM5, TRIM6, TUBG1, TUBG2, TUSC3, UGT8, UNC13C, URB2, USH2A, VCF1, VEGFC, ZC3H7B, ZFAND5

Column: Table5.XLSX-Table_S5_iHS_PBS_XPCLR_overlap-Unnamed_3
Caption: Click here for additional data file
Genes (29): ABCB10, ABCC9, ADH5, ARNT, AXDND1, B3GLCT, CBFA2T3, CLCA1, CLCA2, CLCA4, COL14A1, CRY2, EFR3B, ERAP1, GABRB2, GALNT13, GDA, GUCY1A2, ITPR2, KCNQ3, MCM5, METAP1, NUP133, POMC, SLC26A2, SOAT1, SRF, TRPM3, YTHDC2

Column: Table3.XLSX-S3_XPCLR-Unnamed_8
Caption: Click here for additional data file
Genes (205): ABCB10, ACOXL, ALOX5AP, ANKRD11, ANO9, ANXA4, ARID4A, ARPIN, ASB17, ASTN2, ATP6V1G1, AUTS2, AVPR1A, AXDND1, B3GLCT, BCAS1, BOD1, BUB1, CACNG2, CBFA2T3, CBLN4, CD5L, CDC42BPA, CDH15, CDHR5, CEACAM1, CHCHD6, CLCA1, CLCA2, CLCA4, CLEC3A, CMTM5, COL14A1, COMMD7, COQ8A, COX8A, CRY2, CSF1R, CSMD3, CTDSP1, CUL9, CXCL14, CYP4F2, DEAF1, DEF8, DKK2, DNAAF11, DNAJB6, DNAJC18, DNMT3B, DRD4, ECSCR, EFNA5, EFR3B, EIF4G3, ERBB4, EXOC3L2, FAH, FANCA, FCRL1, FICD, FKBP14, FOXJ3, FOXO3, FOXP2, FRY, G2E3, GABRB2, GALNT13, GBP6, GDA, GJA8, GLS, GMCL1, GPHRA, GPR3, GRHL1, GRIK3, GRIP2, H2AC1, HDDC2, HMGXB3, HMOX1, HRAS, HRH4, IL25, IMPACT, IRF7, ISCU, ITPR2, KCNQ3, KLC4, KLK10, KLK11, KLK12, KLK13, KLK14, KLK6, KLK7, KLK8, KLK9, LEMD3, LIPE, LMNTD2, LRRC56, MACROD1, MARK4, MB, MC1R, MCM5, METTL25, MICAL2, MSH4, MSRB3, MTMR12, MYH6, MYH7, MZB1, NAB1, NCSTN, NDUFS4, NEUROG1, NGDN, NLGN1, NUP133, OR10K1, OR10K2, OR10P1, OR10R2, OR13C3, OTUB1, PDE6A, PDX1, PHKB, PHRF1, PLEKHA8, PLPPR5, POMC, PPP1R3A, PRDM5, PROB1, PRR11, PSMA3, PTDSS2, PTK7, PTPN3, PTPRT, RASD2, RASSF7, RBM14, RBM4, RBM4B, RIMS1, RNH1, RRAS2, RXFP2, SART3, SCGN, SCMH1, SHCBP1, SKA2, SLC11A1, SLC17A4, SLC22A31, SLC23A1, SLC26A2, SLC30A1, SLC35C1, SLC38A11, SLC39A10, SLC6A6, SMG8, SMIM33, SOAT1, SPATA24, SPIRE2, SPTBN2, SRF, STAT1, STAT4, STING1, TAF1B, TCF25, TIFAB, TPD52L1, TRAT1, TRPM3, TUBB3, TXNRD3, USP33, USP37, VANGL2, VIL1, WASF2, WHRN, WIF1, WT1, WWOX, YPEL2, YTHDC2, ZFAND6, ZNF276, ZNF385B, ZNRF2, ZZZ3

Column: fgene-13-960234.pdf-5-Gene
Genes (12): ABCB10, AXDND1, B3GLCT, CLCA1, CLCA2, CLCA4, COL14A1, GALNT13, GDA, ITPR2, NUP133, SOAT1
